Paper: PMC9052922 (part 1 of 5)
Source: Rummagene, which extracts columns of genes from supplementary tables. Genes are given as human symbols even where the study used another organism, and not in the table's order.

Column: 2020_267096_NAPOLI_TABS8_SUPPL.xlsx-Common_Genes_MACS_SPP_U2932_toI-ENSEMBL
Genes (2234): VRK1, FAM171A1, USP25, RAG2, RCN1, PRKD1, TCIM, ENPEP, WNT16, POLR2B, ADGRL4, SYNE2, FPGT, PABPC5, LHFPL2, FMO3, GLUL, PSD3, DEFB112, ZNF644, SLC44A1, DSC3, PUS7L, CAVIN2, DPY19L1, SLC10A2, SEMA3C, CDH8, COL19A1, CWC22, KHDRBS2, XPR1, TSPYL5, OR4F17, ITSN1, IRAK1BP1, SLC4A10, SOX17, TMEM135, PLPP3, LAMC2, ARAP2, NEBL, RIPK2, JAKMIP2, PATJ, TSPAN5, FAM135B, GALNTL6, KITLG, AADAT, CABCOCO1, SRP9, KDM4C, ZNF107, IPO11, SEMA3E, CDKN2C, PIGK, ALCAM, CCDC68, HAND2, CFHR4, LRCH1, CTSO, FAM216B, CA10, KCNT2, PIAS1, TMEFF2, F13A1, MTMR3, MGST2, RMP64, SYNJ2BP-COX16, SP3, HINT1, TNFRSF11B, CARD18, CSNK1G3, FSIP1, SNX13, VGLL3, SCN7A, SPAG6, SEC24A, PPP2R3A, TFEB, OTOGL, NPVF, CDH7, AUTS2, POT1, NADK2, MAGI3, DOCK2, CERKL, NOVA1, CD55, ECHDC1, C1orf185, SHISA2, SLCO2A1, DNAH14, PDZRN3, LGSN, MRPL42, FSHB, KLF15, ADCY7, COG2, NKAIN2, CRYZ, MRGPRX3, ZNF292, GRM7, GLT8D2, ABCB5, RRAS2, CADM1, CENPE, MAT2B, C1orf21, SLC5A12, CREBRF, OR2B3, ALPK2, DPF2, AQP4, DCAF1, MASP1, SUCLA2, CTAGE1, THSD4, GALNT11, TSLP, NDC1, OR5AK2, KCTD1, INHBA, PHF14, SMARCAD1, SLC5A8, POLL, SPIRE1, IQGAP2, KIFAP3, LDHAL6A, TP53TG3, EFNA5, GGH, PID1, LRRC17, TEX46, GOT2, CCDC102B, NPY2R, GABRB2, HMHB1, TENT5A, HLX, MBTPS1, WDPCP, HIBADH, SH3GL2, KLHL4, LRRN3, RIMS2, GRIA4, ZNF521, C1QL3, CAV2, GNPDA2, ITFG1, GRHL2, PCDHB3, ZFAND5, DHX32, DKK1, C18orf54, SMCHD1, PPP4R3B, FECH, PLXDC2, VPS4A, ANKRD30A, OXCT1, ARHGAP15, LOXHD1, TINAG, TMEM229A, ADCY9, GAREM1, HCRTR2, COL21A1, NUP35, DBF4, PARD3B, IL20RB, RPS6KC1, SLCO1A2, FKBP15, GRIK4, SNX2, LURAP1L, EPM2A, ARL5A, ITPRID2, PIK3R4, ANKRD17, HDGFL1, ABCB11, LCORL, FSD1L, LRRC4C, SUPT3H, FABP5, TXK, STK3, AGBL4, ANKRD26, LYPLAL1, DDX10, SGPP2, PXDNL, UFM1, NXPE4, DDX11, ANO4, PSMD7, OR1K1, ODF1, PLCL1, CREBBP, FTMT, SYT10, CUBN, ANKRD7, ARFGEF1, CCDC91, FMN2, DENND1B, CSNK1A1L, ST7, PTN, DAOA, SYT14, ANO5, NAPG, LRATD2, UQCRHL, DNAAF11, PTPRO, EXOC4, CDON, EXOG, SLC17A1, EPHA7, CADM2, CAAP1, AKAP13, NMD3, TM4SF4, MPDZ, SPAG16, DGKG, TPRG1, BBS10, COL11A1, CSN1S1, FRMD3, ZMAT3, PDE5A, OR11H2, MAPK10, SH3RF1, XRN2, TMEM161B, TLE4, LNPK, MMUT, KALRN, ZFP42, SNAP91, OR13F1, NCAM2, BLTP1, FREM1, OR5AN1, EXOC5, ASTN2, BTN2A2, UBE2E3, MROH9, SLC24A5, FGF14, ELP4, SERTM1, LSAMP, ABRA, MITF, ANXA10, PLB1, CCBE1, ADGB, KANSL1L, NFIA, VWA3B, FRY, CBLN2, FGF20, BMP3, HYAL4, TIAM2, STAT4, P4HA1, ALDH1A1, FSTL5, STAC, ADAMTSL3, ATP11B, DDIT4L, PTPRR, PRKCH, YPEL2, NIBAN1, TRAM2, PDGFD, IL15, SCN2A, RPAP3, ANKRD28, CDY1, TMEM200A, WDR17, CD180, GALNT5, HTR1A, MAD2L1, GRIK2, PSIP1, COX7C, RAB28, GMNC, CDYL2, TTC7B, INSIG1, ESD, BLM, RSF1, TSPAN12, GAP43, NOPCHAP1, TENM2, GULP1, TMEM117, ST8SIA6, RGS6, PAK1, DYRK1A, HGF, COL1A2, ANKRD50, LMO7, PCDH11X, MLIP, RAPGEF4, TTC14, TRIM49B, KIAA0825, SLC38A1, ETV1, CCDC148, FHOD3, SEPHS1, COPG2, EPHB3, SEC11C, OR2A1, NYAP2, GDNF, TBC1D12, BCHE, DCLK1, TNFAIP3, GHITM, CDK14, ACOT12, DACH1, TRIM42, RASA2, METTL15, PKN2, OCLN, TRPM6, SDHAF3, STX2, POU5F2, TAFA2, CAND1, ADAMTS19, POU4F2, FAM124B, WDR70, SAV1, DOCK7, NHLRC3, ZC3H13, ADAM22, STK31, LEKR1, RASSF9, MSTN, ARF4, PRKACB, GYG1, DICER1, GJA1, UNC80, TMEM232, NRXN1, NEK10, KIF14, TMEM212, LRATD1, SLC2A13, DESI2, FOXK1, MTX2, STOML3, DTNA, RGS18, PTCHD4, NAA35, ERBB4, SCEL, CACNA2D1, SYNE1, FAF1, SIPA1L2, SCFD2, DMAC1, DCSTAMP, KIAA1958, ADGRL2, TMEM65, TUB, BBX, TSHZ2, UNC5D, OSBPL9, CTHRC1, PLEKHG7, VCAN, TLK1, CDC7, TPBG, ENPP4, USP18, CR1L, ZIC1, SRD5A2, ST8SIA4, ONECUT2, FAH, SLC16A7, TRIQK, SP4, TMEM144, TMEM33, WDR72, BBS9, CHST2, DSG1, AADAC, ANGPT1, JAK2, VGLL4, ADGRV1, SLC39A8, TMEM45A, GCFC2, MNAT1, TRDN, SHOX2, OPRM1, NR4A3, ARHGAP42, RSPO2, DNAH6, SPATA16, ETNPPL, BARD1, SIGLEC9, CYRIA, DSE, OR4X2, ATAD2B, NDFIP2, LRBA, DYRK4, PPDPFL, TRIM36, AAGAB, FREM3, SLC8A1, SLAIN1, ADAM18, SOX5, MRAP, ATG7, ZMYND11, PLET1, SPACA1, GYPC, MINDY3, UGT2B10, ALKAL1, GBP2, SEL1L, STEAP4, CAST, TBCEL, UTP23, PPP4R3C, ZPLD1, NPSR1, CCNH, KCTD3, HYDIN, TRABD2A, TRHDE, DYRK2, DPYD, SPRED1, NAV3, GARNL3, SIX1, TRAPPC8, SCHIP1, HIPK3, TNFRSF11A, PRKG1, CAMK2D, CDCA7, ABCC9, CYLC2, MMD, NSG2, GALNT17, ITPR2, RASAL2, FUT8, RGMA, SCAPER, ZHX2, NTRK3, HMCN1, ZNF518B, AGTR1, XRN1, PLAAT1, GRP, PLXNA4, B3GNT5, FAT1, TRIB1, GHSR, POU6F2, KIF26B, KCNAB1, GABRA6, DAW1, DIRAS3, HS6ST3, SERPINB12, FAM124A, RBMS3, KLHL14, TMC3, APBB2, AVL9, TGIF2LX, ACTRT1, NTF3, QKI, DCAF12L2, ORC4, SMARCA2, GNAQ, ATP10B, QSER1, HS3ST1, SLC35F1, PRR20E, SATB2, DCT, LRRC40, PHF21A, CEP164, GPR22, ANKRD31, ABCA5, PRR20D, REEP3, FAM227B, HHLA2, NPFFR2, RTKN2, ADAMTS20, TTC39C, ZC3H12C, ANO3, WWC2, DNAJC6, CSTF2T, AGR3, SCFD1, CADPS, PRDM5, M1AP, ABCA9, TNFSF13B, LY96, CNTNAP4, AKT3, PLCZ1, SEC61G, CPB1, MAP2K5, PPM1L, NRP1, ARHGAP20, PTPRD, PSME4, GPHN, DMD, OR10G3, MCC, ICA1, ZFHX3, NALCN, FILIP1, GPR26, PDE1C, PTPRQ, FAM181B, UGT2B7, ATXN7L3B, WWTR1, TGFA, EXOC2, PRRC1, BNIP2, NUDCD1, CTNNA2, PDE4B, HSD17B12, FASLG, OSMR, SORCS3, SPOPL, GALC, HTR7, NCALD, VPS50, KCTD4, HTR2B, ABCA8, PLK4, ARSG, FSCB, MSC, NREP, ELAVL2, DYNC1I2, CDH20, PPP1R3A, TYRP1, PRTFDC1, GUCY1A1, KCNA3, RTN1, REG3G, GCLC, SLC7A13, ZNF385D, AGMO, CCDC196, VAV3, PDK4, RSPO3, ADAMTS3, HOOK3, GLI3, CCDC70, NLRP13, NKAIN3, CRBN, PHACTR3, PMAIP1, BMPR1B, TESK2, WDR49, FBXL17, DHFR2, NEK11, SASS6, HPSE2, PDHA2, HACE1, MYCN, CDH11, IPO5, DENND1A, C4orf33, INPP4B, TUSC1, MBNL1, MAB21L3, GPD2, LUM, DMXL1, TANC2, ZFP36L1, KLHL1, ECPAS, PRICKLE1, PRSS55, PTGFRN, PRSS23, WIF1, CETN3, ING3, ANO2, CDKAL1, TEX15, SMG1, KCNA4, CWH43, SSTR1, SPRY2, SPCS3, KCNB2, OR10AD1, MAP3K21, B3GAT2, AMOT, CLDN1, DPYSL2, RTTN, DEFB113, SRI, OR4N2, GTF2B, ITGBL1, MPPED2, SMIM30, GLIPR1, NECTIN3, GPM6A, PRIM2, WASHC3, VPS13C, FAM81B, MGAT4C, GREB1L, GORASP2, SLITRK3, GC, CFHR3, LAMP3, CNTN3, TEX47, EFCAB6, RAB3IP, UBE2D1, KLHL42, PCDH15, PRMT6, ZNF24, PKP4, NT5C1B, NKX6-1, SELENOF, SMC2, STMP1, SLC24A2, OR4E2, MEOX2, ARHGEF12, TMEM39A, DIS3L2, TLR4, IQUB, PCSK1, PIK3C3, CNTN6, ADIPOR2, NUBPL, HMGA2, SRBD1, MTERF1, MFN1, PCDH10, LECT2, TCF7L2, SPIDR, ENPP2, SMCP, ZMYM2, ZNF639, DAB2, ST6GALNAC3, LRRC7, SCAMP1, RAPGEF2, WNT2, OR4C13, RPRM, ADCYAP1R1, PDCD6IP, SCGN, TNR, ZNF85, SLC30A5, ZNF74, UBTFL1, P3H2, PIEZO2, RHOU, NUAK1, FZD8, RAP1GDS1, RP1, TBX20, SPOCK3, IRS4, TBC1D22A, MYSM1, CEP350, ZNF717, MAST4, RPP21, AGTR2, PTPN13, FAM110B, PAPPA2, TAF1B, LRRC8C, FOXP1, KRTAP21-2, TTC29, AKNAD1, SLC14A2, BRIP1, LCA5L, ADGRL3, ALPK1, RADX, ACTBL2, ZFHX4, IMPG1, MB21D2, RALGAPB, GRB14, C1orf115, ASPH, PHACTR1, SLC30A8, PLSCR5, FAM170A, NEGR1, LMBRD1, AVPR1A, LPAR3, LIPI, TLE1, SS18, TFAP2B, FAM3C, CDH2, AK9, SLC41A2, GABRG3, DMRT2, INSIG2, CHCT1, PDE7A, AADACL2, TACR3, TENM4, SNTG1, ADCY8, MALT1, ROBO2, KIZ, PLCB1, IFNA5, FLRT2, TP63, EVI5, HNF4G, CYP3A7-CYP3A51P, SPAM1, ZNF704, GABRB1, TMEM178B, ATXN1, HMGB1, KDSR, PTPRZ1, IFNAR1, CYLD, UNC13C, PAX6, DKK2, CMKLR1, PTBP2, MDFIC, NEDD1, NEIL3, NEXN, FANCF, SPAG17, STPG2, SLC9A9, TIMD4, TM4SF18, ZWINT, FNDC9, BTC, GLIS3, GIMAP7, XIRP2, SQOR, SBF2, TYR, OR11A1, HACL2, LUZP2, NRSN1, MAPRE2, AFF2, PTPN21, CAMK4, PCSK5, CAPZA3, MLF1, MAGI2, CACNA2D3, TWIST1, RWDD3, PPFIA2, LRRK2, SPINK5, GALNT7, NELL1, GRXCR1, BRINP1, CCDC190, PTGS2, KCNMB4, VAX2, CACHD1, ZNF37A, EPAS1, PDE3A, RBM46, PDE1A, GNA14, NSMAF, ONECUT1, NCR1, RHOBTB1, STAG1, COL6A5, PLOD2, SF3B5, RASGRF2, CHRM2, ZNF718, CLASP2, RDH14, SMYD3, KCNIP4, VSNL1, SULF1, ANK3, SERF1A, ELAPOR2, CADPS2, RUSC2, NUF2, DNAH7, TBX18, ARHGAP36, ZNF804A, SYTL2, C17orf58, TRIB2, NEO1, NDST4, TTC17, HDGFL3, SYT1, CDC42BPA, SCLT1, MRGPRX2, HMGCLL1, SLC2A2, CHCHD6, ZFAT, PLK2, ZNF624, ORC3, PCCA, KTN1, IFT88, ARL6IP6, PLSCR2, OGFRL1, HERC4, MEIS1, TET2, FCRL5, POMC, OR11H12, ZFPM2, MICU2, MKLN1, DCBLD2, SOX14, ATG10, B3GALNT2, ENKUR, HECW1, RNF152, UFL1, VSTM2A, CHCHD3, SLC4A4, KLF4, FGL1, CFAP298, KCNC2, SGMS1, CRADD, PPP2R2B, ZNF202, TNRC6A, PPP2R2A, TOP1, ZNF841, DSTYK, KCNU1, ECT2, CEP112, ELOA2, GPR37, RAD23B, MACF1, KCNQ3, XPNPEP1, TERB2, SERPINI1, CARF, STARD3NL, ZNF716, PTGFR, GYPB, RALYL, KIF2B, IL23R, NTS, PARP8, SMC1B, EPC1, DNER, NAALADL2, CDKL4, STARD13, PKD2, RGS7, CCDC59, AKAIN1, MRAS, ZNG1C, GRM8, NPLOC4, GCLM, ADGRB3, SORBS2, DEPTOR, SFMBT1, ROCK1, GPR52, MMP16, PTTG2, ASCC3, SACK1B, SEC22B, RIOK2, CA8, ADGRF1, STOX2, TSC22D1, GPR88, GTF2A2, NPNT, MREG, PEX2, FMR1NB, PABPC4L, RUMY1, GATA3, RGS2, IGSF10, ACAT1, PCNX2, VOPP1, MARCHF8, IGSF11, HAS2, UBN2, RANBP17, TRAF1, HAUS1, ELMO1, PCDHB15, ITPRID1, DHFR, CHD6, CENPN, SLCO1C1, ANKS1B, GNAT3, HLF, PPFIBP1, KCNV1, SLC17A6, TFPI, OSBPL6, PRRC2C, ADK, NMNAT2, DMXL2, ZNF567, DUXA, KCNK2, TMTC2, GUCY2F, CENPC, OR4C12, MTTP, RIT2, KLF14, CPEB1, NXPE1, FAM9C, CD2, ACTL7B, KLF6, FGF5, LRP12, MCTP1, ADAR, PLD5, CNTLN, DCN, MAP4K3, RASGEF1B, DIAPH3, IFNG, TRPM3, POLR3B, TMEM168, EPHA6, CEP126, CLVS1, FOXP2, SNCA, KDR, IQCJ-SCHIP1, CCDC179, ARPP21, CDCA2, ID4, HEATR5B, RXFP1, RPS29, DCC, KCNJ2, RUNX1, EPHA3, ETAA1, PTP4A1, PRKAR1B, KCNV2, KDM5A, YTHDC2, ACP6, TNKS, CBLB, PPIAL4A, DEPDC1, ARL6, LAMA2, APP, SDCBP, BPGM, HMGN3, TAFA1, ARL15, KLF12, UPRT, FSIP2, SLC25A36, PKD2L2, C8orf48, FEZF1, KCNN2, DIO2, SNX7, BRPF3, ABHD17C, PLCB4, SPRED2, CXXC4, KCNH5, EPG5, MECOM, MEF2C, NPAS3, ALG10B, BMP10, TRPC4AP, PCDH7, KLF7, MAP3K13, LRFN5, SPDYE3, PPFIBP2, SMYD2, TEX9, SMAD2, NR3C2, TMX4, NOTCH2, IL7, SLC38A4, C1QTNF3, MYO3A, POM121L12, SRFBP1, CRYBG1, PTH2R, ADAM30, PNPT1, DDX47, FAM47C, TMEM106B, ZNF883, ARHGAP24, LPP, RGS22, C1D, HS3ST3A1, HHAT, NUP58, LCP1, CLEC14A, CDH12, ZNF678, B3GALNT1, CCDC198, TLL1, CLDN18, IFIH1, MKX, RBPMS, SLC38A2, DPP6, TRPC4, RNFT2, LYSMD4, MYO16, COX7A2, PERP, DYNLRB2, UBE2E2, SDK1, BOD1L2, MTM1, NCAM1, SLITRK6, COXFA4, PDZRN4, KPNA4, PLXNA2, CCDC178, GMDS, MBOAT1, OTUD1, ST8SIA3, COL22A1, ALK, NAT8, TECRL, PPA2, KIAA1328, CEP162, DGKI, DNAJC10, A2M, SETMAR, FOXJ3, GABRG1, COL25A1, ZNF385B, SPIN4, HTR1F, PHLPP1, PARP6, MLNR, C11orf87, NEDD4L, TBC1D5, CCNY, DHX9, PLEKHH2, PIGN, RBM11, ESCO1, PAPSS1, FBXO8, LSMEM1, AKAP19, RUNX1T1, SPRY1, P2RY1, CATSPERB, MCHR2, IKBKB, CPS1, DPY19L2, TRAM1L1, CHL1, MACIR, CHSY3, ABCC4, HDHD2, THSD7A, PALMD, FIRRM, KCNJ16, SEMA6A, MSR1, FZD1, LRIG3, FBN2, FGF12, ZSWIM2, EXT1, BCAT1, FUT9, HTR2A, ST8SIA5, SLCO5A1, SPTLC3, CEP44, COL12A1, RALGAPA2, STARD6, SLCO3A1, COP1, XKR4, RGMB, VPS13B, ITGA1, CDK6, LRRCC1, BPNT2, RORA, ADCK1, IMPG2, SLC24A3, NR5A2, TFAP2D, XRCC4, CISD2, C11orf65, SUGCT, KHDRBS3, LHFPL6, ATP6V1G3, MAN1A2, TTC28, B3GALT2, NXPH1, ROR1, PELI2, GARIN6, MON2, CACNA1A, FSAF1, HDAC9, KIF5B, APOB, RNF182, ELAVL4, KLF13, ZNF532, PIK3AP1, CCDC73, DOCK4, RASSF8, ANXA1, DPP10, KERA, SLITRK1, DYNC2H1, OR52N4, ATP8A1, EIF5A2, KPNA1, DTHD1, SPATA17, PUM2, PHF3, DOCK10, NHEJ1, FAT4, S1PR3, ARHGAP21, GTF2A1L, OR4Q3, DGKB, HDC, RBBP6, CPLX4, GPATCH2, CRISPLD1, MXI1, EMSY, TJP1, PHIP, PDE10A, NRXN3, CCDC30, POM121, MIMS1, SLC9D1, GIMD1, AMY1A, C8orf34, TRIM37, TMEM196, HTR1E, KCTD12, GALNT13, PLSCR4, CNR1, OSTF1, RSL24D1, ANKRD30BL, LEPR, C6orf118, CPOX, MUC15, AASDHPPT, DNAJC13, KLF5, COL4A4, FAM76B, ZNF703, GASK1B, XYLT1, DLG2, FGF10, CWF19L2, ATF6, ZC3H11C, GSDMC, INSM1, BRINP3, GRM3, PRDM1, CCDC66, COL9A1, STC1, SALL3, POTEC, GDAP2, KCNJ3, TMEM255B, LHFPL3, CREB5, NAF1, CCNG1, SLC6A15, HUS1B, B4GALNT3, CDIN1, CTNNA1, NOBOX, MSRB2, RBP2, ZEB1, ARRDC3, PLCXD2, CDC42EP3, ROBO1, LRRK1, ISL1, OLFM3, SERPINB5, SAMD7, BMP5, HTR1B, CCN1, ATG14, VWA8, EFR3A, FOCAD, METTL4, PITPNC1, TCF4, MAP9, ITGB1, PIK3C2G, SLAIN2, SETBP1, BAZ2B, FOXG1, BRMS1L, DST, CYP26B1, FERD3L, HNRNPD, TMEM266, UNC5C, CLEC16A, SEMA3D, ANXA2, PCDH9, KIRREL3, KIAA1217, CLASP1, ADAM29, ADAMTS6, CDH9, DLC1, ERICH3, PRDM9, SELENOT, SLCO6A1, ATP1B1, RGPD1, CCDC171, SLC39A10, FHIT, CMC1, MZT1, PPP1R12A, SNX18, INTS4, GNE, LRRC1, SKAP2, VIP, SCG2, CYSLTR2, ZCWPW2, C5orf58, TGFBR2, MICU1, SGO1, SERPINB3, VPS41, THNSL2, SOX2, TSSK1B, SMLR1, MC4R, C1orf87, RBBP8, TBC1D1, CDK5RAP2, SNX16, COL8A1, PLPP2, KLHL31, KANK4, SATB1, DCDC1, FOXN3, EZH1, ACO1, KLHL38, MLLT10, TSN, SLC26A5, RAPGEF6, CNBD1, TPK1, SFRP2, SMAD9, ZNF438, HPGD, UBXN2B, POTED, TM6SF1, UBE2V2, GRIA1, MUCL1, SLCO4C1, CP, DEUP1, ABI3BP, NELL2, NUFIP2, LRP1B, ETNK1, SNTB1, TENM3, ARID2, POU3F4, SOCS6, DNAI4, CHST9, ZRANB3, JMY, PITX2, ZBTB20, PLPPR1, CCDC90B, WASHC2C, IRS2, POTEJ, SEMA3A, CRB1, FANCD2, CD109, CCN3, TNFSF8, RYR2, TXNL1, SLITRK5, SERPINB4, IFT27, SDE2, CPA6, ZCCHC2, FAM133A, POTEM, DNAJC1, RGS4, ATP23, LDLRAD3, FER, LIN7A, KCNMA1, SPTAN1, ANAPC1, HAPLN1, KCNH8, KCNMB2, MDGA2, SSBP2, UGGT2, POLQ, GPR85, CNTNAP3B, CYP7B1, PRDM8, FGF7, SUCNR1, ATP9B, FAR2, PSAT1, STMN2, PEAK1, MTAP, ESX1, PPARGC1A, GYPE, SLC36A2, CFTR, KCND2, PTPRM, IFT80, SLC12A1, CALCR, ITM2B, FBXO4, RRP15, AHR, CALCRL, PSMA8, PKHD1L1, INVS, DOCK9, RIMS1, COX7A2L, ARL5B, ERC1, SPEF2, NBEA, ALG10, POU1F1, GRIN3A, ARSJ, E2F7, CYLC1, DNAJC16, BMP2, SLC12A6, OXR1, COL24A1, ZNF462, HS6ST1, MYH13, DLGAP1, ATP5MC3, KCNS3, CASR, PRSS3, POU4F1, AGPS, FKTN, GRIA2, NOAZFP, SLC13A1, BNC2, VWC2L, PDE4D, PIP4K2A, PLD1, CENPH, GNPTAB, COL28A1, CPED1, TIE1, CFAP418, STXBP5L, ARHGEF3, CDH6, BCAS3, AK5, POMZP3, ORC1, LRRIQ3, DGCR6, TTC8, STXBP6, BMPER, CFAP61, SMPDL3A, KMT2C, ATP10D, ATP5PF, CABS1, LDB2, MON1B, SERP2, GLIPR1L2, PKIA, YAP1, ZYG11B, FIBIN, SMIM18, CPNE8, PDE11A, EXT2, ZNF675, RNF180, SLC10A7, ARHGAP18, MEX3C, MYO3B, GRID2, LHX8, FNDC3A, FBXO33, RIC8B, MCTP2, EGF, DSCAML1, SLC22A10, HLA-E, ZBBX, EPS8, KCTD16, TNFSF4, NBPF12, EHBP1, LMNTD1, PAGE1, CNKSR2, TBL1XR1, WASF1, EPHA4, CACNB2, SH3BGRL, TTC39B, GRIP1, DOCK3, ESRRG, GRAMD2B, SNRPF, IGFBP7, MANF, SH2D4B, ARB2A, ARHGAP12, CACNA1E, CHRNA1, CELF6, NKX2-4, RBFOX1, SGK1, ZNF397, USH2A, SYT4, DAB1, ZNF366, TMEM18, TTLL11, UGT2B15, SOWAHB, DNAH8, MAP10, TTC21B, KCNK9, MUSK, UST, LCA5, CNOT6L, AKIRIN1, WDFY3, ST3GAL1, NLGN1, HSF2, EDIL3, SYCE1L, PIK3CG, MARCHF1, PARM1, TMEM74, CRY1, TMEM68, WWOX, ARL4A, SKOR2, ANTXR2, TMEM37, NRIP1, ADAMTSL1, TAF2, PLPPR4, HARS1, REEP1, MACROD2, NOX4, MS4A6A, ACTR3C, ANKRD34C, DDI1, MARK1, TMPRSS15, NRF1, DDAH1, SLC17A4, MARCHF6, SGCD, CGGBP1, CYSTM1, ALX1, CTXN3, LSM6, NR4A2, GZMA, CNTN4, GBE1, PAG1, SH3YL1, NBAS, STRN, NGEF, TRIP11, PHC2, AMPH, FHIP1A, PKHD1, CDH18, CSN3, CENPW, SREK1, KCNQ5, PUM3, TARS2, CPNE4, CNTN5, CCDC57, ADCY1, GABRA2, ZC3H15, CHD1, DYNAP, NAP1L3, SERPINB11, RARB, APOBEC2, GALNT18, ATOH1, USP53, PJA2, WDR19, RPA4, SLC7A14, TAC1, SAMD12, TMPRSS11A, WDR27, CNTNAP2, XRRA1, UBE2Q2, VWC2, CWC27, SH3GL3, ANK2, MARCKS, PLPPR5, GPAT3, C12orf71, BCKDHB, EMC2, CPQ, RORB, CDH19, EPHA5, POC5, LIG4, GPC6, EYS, LYPD6, PCDH18, FSTL4, MAP3K7, FNDC3B, NUDT12, ARID1B, GBA3, SEMA6D, DCAF4L2, RAB38, EXOC6B, SGCZ, HIP1, LPAR1, CMAS, CCDC85A, ETS1, OOSP2, SLIT2, COL4A3, SCP2, ASPN, GABRG2, TEKT1, LRRTM4, FAM241A, MYO9A, GUCY1A2, ODAD2, EIF4G3, OR5M1, CLC, PDK1, FGD4, SOX6, ATM, PDGFC, MAP2, SERPINI2, BET1, PLA2G4A, MSRB3, SPANXN4, POTEH, LRRC3B, BARHL2, LRP6, CTH, PCMTD1, PCLO, ULK4, DOCK5, PRR18, AASS, DDX18, NYNRIN, DUSP10, GPR101, ARHGAP10, GNAI1, RHAG, HGSNAT, HCN1, TTLL5, MEIS2, ADRA1B, REDIC1, MPHOSPH6, ADAM32, MAL2, SPRY3, POU5F1B, CCSER1, EML5, BBS7, PKIB, RAP2B, ACSM3, CEP128, TLR10, VPS45, RNGTT, DHRS12, SMIM29, RBMS1, OR14J1, ZNF322, OR9A4, DIPK2A, GABRA4, TRHR, HEY1, OTOL1, FSHR, BMP2K, MRPL30, CORIN, SH3D19, MBL2, TPTE, TBX15, GRIK1, AKR1C3, CEBPD, ST8SIA1, TFEC, PRPF38A, DCLK2, CDHR3, PALM2AKAP2, SPATA7, CNTN1, TOMM70, CDH17, TCAIM, UBR3, TAS2R38, ICA1L, NALF1, RAB2A, CSMD3, BOD1L1, CDH10, MAFB, DTNBP1, ENOX2, RFPL4B, TMEM108, KIF4B, NRP2, ST18, KCNH1, PCDH17, NDST3, LINGO2, PDHX, MTMR2, ST6GALNAC5, SFMBT2, ALDOB, PRR16, LYST, SCN11A, IPO8, ATP11A, UBE3D, GOLIM4, NRG1, NRG3, KLHL29, C11orf42, GABRA1, HPGDS, ACTR3B, EMB, COBL, DERA, HNRNPLL, TRANK1, ERC2, BANK1, SNTG2, TMTC1, FRAS1, OSTN, FAM13A, RAB18, ESR1, EN1, RMND5B, PNLIPRP1, LRRC69, ZNF608, MRPL1, MANEA, LIX1, IL16, SVEP1, HAO1, RAB27B, DNAJC3, HERPUD2, FAIM, WT1, TM2D3, NWD2, GPRIN2, CD36, PAM, FOLH1, PRELID2, GRB10, NOL4, TSC22D2, MEX3B, LMO1, VRK2, RAD51B, ERBIN, ZBTB10, C4BPA, STIM2, CARTPT, HTR2C, ZIC4, KIT, TMPRSS11B, LY86, YTHDF3, RETNLB, STATH, OR5B12, TTN, KCNH7, RGS7BP, INTU, ARHGEF26, GFOD1, HPS3, SI, ZNHIT6, IFNK, DOK6, CPXCR1, PEX5L, FCER1A, TMEM263, FRG1, KRT24, CDYL, TNIK, TOX, ZSCAN9, RNF144B, PRL, SMURF2, PRPS1L1, NMBR, TRPS1, ABCA13, SYDE2, RNF217, BMS1, DOK5, IZUMO3, DSC2, NME7, TMCO5A, EYA1, CHRM3, NDUFAF4, ZIC3, PPP1R17, SLC9A8, PPP1R2B, POTEG, GLUD2, SAMD3, EMCN, TBC1D9, BUD13, CFAP20DC, IGFBP3, CCDC71L, C5orf46, PTPRK, TAS2R16, C3orf49, AGA, KCNJ8, CAP2, ACSS3, PBX1, MDH1, TMEM182, LIN28B, GPC5, PCNX1, POTEF, CLDN11, CASP5, CSMD1, SCNN1B, KCTD8, UBE4A, PPP1R9A, NMUR2
